Gene lists read by software from the paper's tables and supplementary files (Rummagene). Names were converted to human gene symbols, whatever the organism studied; row order is not kept.

Genes (9): HMGCR, DGAT2, FAS, MTTP, CD36, HMGCS1, SCD, GPAM, SREBF2
Column: 12944_2019_Article_1132.nxml--Gene
Caption: method. β-Actin was used as an internal reference. The primers are described in Table **1**  Sequence of primers for quantitative real-time PCRFoxO3SREBP-1cSCD1FASACC1CD36MTTPPPARαβ-actinChREBPGPAMDGAT2SREBP-2HMGCS1HMGCR36B4

Paper: PMC6857156
